Paper: PMC8584501
Source: Rummagene, which extracts columns of genes from supplementary tables. Genes are given as human symbols even where the study used another organism, and not in the table's order.

Column: ijms-22-12090.nxml--Gene_HUGO
Caption: sequencing (scRNA-seq) to characterize cell types in the normal human cornea and conjunctiva [48]. **Table 6**  Changes in Expression of Cell Type Signature Genes in HumanPterygium-EEpithelial Cell TypesConjunctival Suprabasal (cluster 6)KRT4KRT13MUC1MUC4S100A8S100A9Conjunctival Basal (cluster 0)KRT6AKRT14KRT15Corneal Limbal Superficial (cluster 5)KRT24LYPD2Corneal Limbal Suprabasal and Superficial (cluster 2)KRT3KRT12AREGCorneal Limbal Suprabasal (cluster 7)Corneal Limbal Suprabasal (cluster 4)GJA1CLDN1CLDN4TP63Corneal Limbal Basal and Suprabasal (cluster 1)GJB6HES1HES5Corneal Limbal Progenitor (cluster 9)CXCL14CEBPDS100A2TXNIPCorneal Limbal Neural Crest Derived Progenitor (cluster 10)CPVLPAX6Corneal Limbal Quiescent Stem Cell (cluster 13)GPHA2CASP14Stromal Cell TypesCorneal Central Stromal Keratocyte (cluster 12)KERALUMCorneal Limbal Stromal Keratocyte (cluster 16)FBLN1COL1A1COL1A2COL3A1OGNCorneal Limbal Fibroblast (cluster 8)Corneal Stromal Stem Cell (cluster 3)ENG (CD105)Other Cell TypesCorneal Endothelial Cells (cluster 20)ACKR1CDH18Fibroblastic Corneal Endothelial Cells (cluster 17)TAGLNACTA2Endothelial Cells of Vessels (cluster 11)POSTNBlood Cells (cluster 14)HBA1Lymphatic Vessels (cluster 18)CCL21LYVE1Immune Cells I (cluster 15)CCL3Immune Cells II (cluster 17)CCL5Melanocytes (cluster 19)MLANAPMELMITFTYRP1TYRColor KeyDEGs 5-fold higher than conjunctivaDEGs 4 to-5-fold higher than conjunctivaDEGs 3 to 4-fold higher than conjunctivaDEGs 2 to 3-fold higher than conjunctivaDEGs 1.5 to 2-fold higher than conjunctiva
Genes (51): MITF HES5 GPHA2 ACTA2 POSTN CXCL14 COL3A1 TYR PMEL CCL21 AREG FBLN1 TP63 S100A9 COL1A1 ACKR1 CCL5 CPVL LYPD2 MUC4 LUM PAX6 S100A2 KRT6A S100A8 KRT3 MLANA KRT14 TAGLN OGN KRT15 CDH18 COL1A2 CASP14 MUC1 KRT4 GJA1 KRT13 CEBPD TXNIP CCL3 TYRP1 KRT12 HBA1 HES1 KERA CLDN1 GJB6 KRT24 CLDN4 LYVE1
